Paper: PMC7807358
Gene lists read by software from the paper's tables and supplementary files (Rummagene). Names were converted to human gene symbols, whatever the organism studied; row order is not kept.

Column: tau-09-06-2640.nxml--Gene
Caption: C3AR1 (P<0.01), HLA-DRA (P<0.001), and HLA-E (P<0.001) as independent prognostic factors for KIRC patients (**Table 3**)  Univariate Cox and multivariate Cox independent prognostic analysesHRC3C3AR1HLA-DRAHLA-E
Genes (5): HLA-E, C3AR1, C3, HR, HLA-DRA
